Paper: PMC11083501
Source: Rummagene, which extracts columns of genes from supplementary tables. Genes are given as human symbols even where the study used another organism, and not in the table's order.

Column: cancers-16-01668.nxml-Table_3-Gene
Genes (10): CHEK2, MUTYH, NF1, CDKN2A, APC, BRCA1, BRCA2, BRIP1, PALB2, TP53
